Source: Rummagene, which extracts columns of genes from supplementary tables. Genes are given as human symbols even where the study used another organism, and not in the table's order.

Genes (11): AP2B1, ARHGEF4, CEP63, DLGAP1, FBRSL1, ITPR2, KIF19, OC90, OR4N5, TDRD1, THBS4
Column: pone.0192695.s003.docx-0-Gene
Caption: 17 significant blocks to display the current population, and the MAFs are listed in **S3 Table**  MAF of each SNP in significant blocks.(DOCX)  Click here for additional data file

Paper: PMC5813974
